Paper: PMC11318258
Gene lists read by software from the paper's tables and supplementary files (Rummagene). Names were converted to human gene symbols, whatever the organism studied; row order is not kept.

Column: 12935_2024_3470_MOESM1_ESM.docx-0-Genes
Genes (49): AFF2, ATMIN, ADCY2, ATAD2B, ACD, ACTN4, ABCC9, BARD1, B2M, ARID1A, ACTB, ALPK2, ATP11C, BAZ2A, ACTN2, AKT1, ARHGAP32, ABCA7, ABCA3, ATR, AFAP1L2, AOC2, ANKRD26, ACAD9, ATP6V1B2, ARHGAP28, ACTN3, ADGRL2, ADD2, ARID2, ABCA6, ALDH7A1, ALMS1, ABCA13, ASXL1, ATP6AP1, ANKRD44, ACTG1, ATM, ARID5B, ARID1B, ADGRV1, APC, ATRX, ANKRD17, AQP2, ANK2, ATP10B, ABL1

Column: 12935_2024_3470_MOESM1_ESM.docx-0-Genes_1
Genes (50): CD274, CCNB1, CAPN1, CAMTA1, BTG1, BRCC3, CD19, BCL6, CBL, BCOR, CD40LG, BTK, BCL2, CASP10, BRCA1, CA4, BCL11B, CD28, BRIP1, CCR4, CCM2L, CD79A, BCL10, CD79B, CAD, BTG2, BRD4, CD70, CD14, CD58, BIRC3, CCNT1, CD27, BCR, BCORL1, BRCA2, BCL9, CACNA1E, BCL7A, CCND1, BRD2, CARD6, BRINP2, CCND3, BRAF, BCL2L11, CARD11, CACNA2D3, BLM, BIRC2

Column: 12935_2024_3470_MOESM1_ESM.docx-0-Genes_2
Genes (50): CRBN, CLGN, CDKN2B, CDKN1B, CRYBG3, CHST9, COL6A3, CHPF2, CNKSR2, CIITA, CSF1R, CSNK2A1, CLCN6, COL4A2, CPA4, CD81, CTNNA2, CUL1, CEBPA, CHKB, COL19A1, CDKN2C, CHEK2, COL11A2, CDH11, COL16A1, CDKN2A, CDC25C, COL14A1, COG3, CHSY3, CHMP4C, CDC123, CREG2, CDK4, CRYBB2, CDH8, CHD8, CHEK1, CDK7, CDH23, CREBBP, CHD1, CMYA5, COL11A1, CHD2, CD83, CTCF, CSF3R, CHD3

Column: 12935_2024_3470_MOESM1_ESM.docx-0-Genes_3
Genes (49): DMD, DNAJC6, DCAF4L2, EGFR, MUCL3, EEF1E1, DCHS2, CUL9, DTX1, DICER1, DNMT3A, DGKB, DCP1B, DSCAM, DHDH, CUL4B, CXCR4, DDB1, DST, DYRK1A, DSC1, DIS3, DHCR7, DDX3X, DCLRE1C, DYNC1H1, ECT2L, DUSP2, DSEL, DNAH5, CYLD, DDR2, DMXL1, DNTT, EBF1, DLGAP2, DLC1, DAP3, CUL4A, DOCK4, DOCK8, DDX41, DNMT3B, DNAH9, EGR1, DAPK1, DCDC2B, DPPA2, EEF1A1

Column: 12935_2024_3470_MOESM1_ESM.docx-0-Genes_4
Genes (50): EGR2, EMC8, EPOR, FGFR1, FLT4, FGFR4, FAT1, ELP2, FBXO42, EWSR1, EPCAM, FANCA, EVI2A, EIF4A1, FLG, FBXW7, FGFR3, ELF4, FANCG, EXOSC6, EP300, FIGN, ESF1, EIF4A2, FGL2, EIF2AK4, EPHB2, FAS, FAT3, ERAP1, FAM47B, FLT3, FBXO11, EZH2, SPATA31F1, FGFR2, EPHA3, FAM50A, FANCD2, FAT4, ETS1, ETV6, ERBB2, FES, TENT5C, FASLG, FBXO21, ERG, ERBB4, ESX1

Column: 12935_2024_3470_MOESM1_ESM.docx-0-Genes_5
Genes (48): FOXP1, ID3, ICOS, GON4L, HIVEP2, FLYWCH1, GATA2, H2BC5, FOXO1, HUWE1, GRID1, H1-2, HERC1, GATA1, HEPH, FUBP1, FRYL, GRIN2A, FTCD, HJV, H2BC12, FYB1, GLIS3, H2AC6, HEATR1, HOXB2, GRIA2, GNA13, GPR65, GNB1, GRB2, GNAT1, GTSE1, HDAC6, HIF1A, GLI3, H1-4, H1-3, FMN1, GPS2, FUT9, IDH1, IDH3A, GPR37, IDH2, H2AC11, GNAS, H1-5

Column: 12935_2024_3470_MOESM1_ESM.docx-0-Genes_6
Genes (50): IFNA14, KLHL6, KIF5B, IFNGR1, IL2RG, KIR2DL4, IL6, KLF2, IL7R, IFNGR2, GARRE1, KAT6B, IL6ST, KCNH2, ITK, ITPKB, IGLL5, KDM4C, IL6R, KCNH6, KMT2C, KIT, KCNC2, IKBKB, KCNQ3, KMT2A, JAK1, KMT2D, KIR3DL1, IL13RA2, JAK3, KLHDC8B, IFNA4, ITPR2, KDM6A, IKZF1, IGF1R, IL2RB, KLHL14, KDM5C, DRC9, IRF4, KDM6B, JAK2, KIAA1671, IKZF3, IRF2BP1, KANK2, ITPR1, IRF8

Column: 12935_2024_3470_MOESM1_ESM.docx-0-Genes_7
Genes (49): MET, MED12, LIG3, MAFB, MFHAS1, LRIG3, LRRK2, LTN1, MGAM, MEF2C, MAF, KRAS, MIB1, LYST, LAMA2, LGALS16, LMCD1, LYN, LIFR, MAP2, MED23, MCRS1, MRTFA, MAP3K14, MAGT1, MAPK1, LIG4, LCN2, MDC1, LEP, LTB, MEF2B, MAP1B, MKI67, MGA, LIG1, MBD1, LRP1B, MAP7D3, MAX, LRRK1, LRRN3, KRTAP16-1, LAMB4, LRTM1, LUZP4, MEIS1, MAP2K1, MAML1

Column: 12935_2024_3470_MOESM1_ESM.docx-0-Genes_8
Genes (49): NOTCH1, MSH2, MPEG1, NFKBIZ, MORC4, MYO18B, MSN, MS4A1, MKLN1, NFKBIE, MYOM2, MUC16, NFKBIA, NPM1, NAV3, NPAT, MMP8, NLRC5, MYC, MYO18A, NOL9, MTOR, MRGPRF, NF1, NIPBL, MYH11, MYBBP1A, MYH9, NIN, NFKBIB, NEB, MYD88, NOTCH2, NCOR2, NBPF1, MSH6, NHEJ1, NBN, NPTX2, NELL2, MSH3, MPL, MLH3, MLH1, NOA1, NCOR1, MSL2, MYH4, MPDZ

Column: 12935_2024_3470_MOESM1_ESM.docx-0-Genes_9
Genes (50): PIK3CA, PCBP1, PDCL, PDZD7, NSD2, PKHD1L1, PHLPP1, PBXIP1, PHF6, PKD1, PIK3R1, PCSK2, PHAX, OR10A2, PKHD1, OGDHL, PAX6, NXF1, OR5H1, PDGFRA, PER1, PCDHB2, NRXN3, NRAS, PDGFRB, PDLIM3, PDCD1LG2, PKD1L2, P2RY8, PDGFC, PCDHGA12, OCEL1, PIM1, PIK3CB, PALLD, PAMR1, PIAS2, PABPC1, PIK3CD, PCLO, NSD1, NR3C1, PKM, PARP1, PASD1, PIGN, PASK, PDCD11, PABPC5, OR1S2

Column: 12935_2024_3470_MOESM1_ESM.docx-0-Genes_10
Genes (50): PRDM2, PLXNB3, PSMB9, PMS2, PSMB8, PRDM1, RAD54B, PLXNA1, PPP1R9A, POP1, PRPF40B, PRKD2, POLG, PLEKHG1, PRF1, PPIG, RAG2, PTEN, RAD21, PRKCB, PLEKHG5, POLB, RASA2, PTPN11, PTPRN, PLCG2, PLCG1, POSTN, PSMB5, PSMA1, PSMD1, RBMXL3, PRAME, RB1, PRKDC, POT1, PTPRD, PTPN14, RAD51B, PRDM15, RBM23, RARA, PSMG2, PTPRCAP, PROS1, RAD50, PPM1D, PRKD3, PMS1, PTGFRN

Column: 12935_2024_3470_MOESM1_ESM.docx-0-Genes_11
Genes (50): RYR1, RPL5, RGS4, RNF31, SEC14L3, RPS17, RPS24, RPA1, SCG3, RPS26, RPS7, SBDS, RIPK4, ROBO2, RPS10, REV3L, RPS15, RPL26, RIMS2, RNF40, SALL3, RPS29, RHOA, RHBDD1, RP1, SETBP1, RPL35A, RUBCN, RNF213, RET, S1PR1, RPS6KA1, RIPK2, RELN, RPS19, SAMHD1, RRAGC, RP1L1, S1PR2, SAMD9, RUNX1, RFTN1, RPL15, RERE, RGS7, SENP6, RPL11, SCRIB, RIPK1, ROS1

Column: 12935_2024_3470_MOESM1_ESM.docx-0-Genes_12
Genes (50): SLITRK3, SLC29A2, SMC3, STAG2, SH2D1A, SPEN, SGK1, SOCS1, STAT3, SLC13A3, SETD2, SYK, STXBP2, SLC17A6, SLC18A1, SETD1A, SVIL, SETD6, SF3B1, SETD1B, SHC1, SLITRK5, SLC30A6, SI, SMARCA4, STAT5B, SUZ12, SRSF8, SP140, SLITRK2, STAT6, SRSF2, SOHLH2, SF1, SRF, SLC3A2, STARD8, SH2B3, SRRM2, SNX29, SLC16A7, SMC1A, SF3A1, SLITRK6, STK24, SIN3A, SWAP70, SPINK13, SMARCA2, SMYD1

Column: 12935_2024_3470_MOESM1_ESM.docx-0-Genes_13
Genes (50): TRIP12, TBL1XR1, TRPM6, TET1, TRRAP, IFT54, TLN2, TFCP2, TBX3, TNFRSF14, TRIML2, TLR4, TMTC2, THBS1, TTC27, TYRP1, SYNE1, TP63, TERF2IP, TUBB, TNRC6B, TIAM1, TCTN2, TCL1A, TCF12, TP53BP1, TERF2, TGM7, TNFAIP3, TNFRSF13C, TNFSF9, TMSB4X, TSHZ2, TAF1, TET2, TBC1D26, TOP2A, TERF1, TNFRSF21, TYK2, TINF2, TGFBR2, TTN, TRAF2, TNFRSF1B, TCF3, TRAF3, TNFRSF13B, TLR2, TP53

Column: 12935_2024_3470_MOESM1_ESM.docx-0-Genes_14
Genes (47): ZMYM3, ZNF85, UGGT2, ZNF608, ZFHX3, WT1, VCAN, UBR5, ZZEF1, ZEB1, YLPM1, USP25, ZNF474, ZRSR2, XRCC5, ZFP36L1, VWA2, XPO1, WDR90, ZNF117, XPO4, ZFHX4, WAS, ZCCHC2, U2AF2, ZNF708, VPS13A, USP11, ZNF90, XRCC1, YY1AP1, CFAP251, ZNF296, ZNF429, WAC, UNG, ZNF521, USH1C, ZBTB9, WDR70, U2AF1, XBP1, UBE2A, VAPA, ULK4, WHAMM, XIAP

Column: 12935_2024_3470_MOESM1_ESM.docx-3-Gene
Genes (112): NRAS, ITPKB, RHOA, TNFRSF14, CD79B, CDKN2B, TCF3, KLHL6, BIRC6, PIM1, TET2, NFKBIA, TBL1XR1, KRAS, FOXO1, B2M, SETD2, PHF6, MEF2B, KDM6A, SOCS1, CDKN1B, DTX1, TP63, CD28, CDKN2A, PLCG1, XPO1, ALK, KLHL14, ASXL1, MAP2K1, BTG1, NF1, PAX5, CREBBP, NOTCH2, TP53, STAT3, LRP1B, NOTCH1, MYC, TET1, IKZF3, MYD88, JAK3, SPEN, RB1, FAS, TNFAIP3, IRF8, EBF1, BCL6, ID3, CARD11, ATM, CCND1, MGA, CXCR4, BTK, DDX3X, ARID5B, TENT5C, CCND3, ASXL3, FYN, FBXW7, UBR5, KMT2C, NSD2, BCOR, DNMT3A, BCORL1, DIS3, SMARCA4, EP300, KIT, SETD1B, KMT2A, NFKB2, NCOR1, REL, JAK1, EZH2, STAT6, BTG2, SF3B1, DUSP22, ARID1A, CIITA, TRAF3, EGR1, PTEN, SGK1, CD58, CD7, CD79A, BCL11B, GNA13, BCL2, TET3, BIRC3, H1-4, IRF4, STAT5B, IDH2, KMT2D, PRDM1, ETV6, EGFR, MTOR, BRAF
